Paper: PMC2570475
Source: Rummagene, which extracts columns of genes from supplementary tables. Genes are given as human symbols even where the study used another organism, and not in the table's order.

Column: emboj2008217a.nxml--Unnamed_0
Caption: As summarized in **Table I**  TRPs and PIPs: putative binding sites and functional effects of interactionTRPC3TRPC4TRPC5TRPC6TRPC7TRPV1TRPV5TRPV6TRPM4TRPM5TRPM6TRPM7TRPM8TRPA1TRPP2(+) refers to activation and (−) refers to inhibition by PI(4,5)P2.
Genes (15): PKD2, TRPA1, TRPC3, TRPC4, TRPC5, TRPC6, TRPC7, TRPM4, TRPM5, TRPM6, TRPM7, TRPM8, TRPV1, TRPV5, TRPV6
